Source: Rummagene, which extracts columns of genes from supplementary tables. Genes are given as human symbols even where the study used another organism, and not in the table's order.

Genes (11): AR, CASP8, CAT, CBR1, CD83, CD86, CHEK1, CTNNB1, CYP1A1, CYP1A2, EGLN1
Column: main.nxml--Proteins
Caption: TIMP1 proteins were most regulated proteins by the maximum number of bio-actives i.e. 11 (**Table 3**)  Targets and their count to regulatorsPRDX4PRKCASIRT1SMN2TIMP1TNFRSF1ATOP2ATP53I3TP63TP73VDR

Genes (11): EPAS1, ESR2, FKBP5, FLT1, GADD45B, GSS, GYPA, HMOX1, KLK3, KRT1, MDM2
Column: main.nxml--Proteins_1
Caption: TIMP1 proteins were most regulated proteins by the maximum number of bio-actives i.e. 11 (**Table 3**)  Targets and their count to regulatorsPRDX4PRKCASIRT1SMN2TIMP1TNFRSF1ATOP2ATP53I3TP63TP73VDR

Genes (11): MMP2, MMP3, MMP7, NFE2L2, NOS2, NPPB, PGR, PLAT, PLAU, PPARA, PRDX2
Column: main.nxml--Proteins_2
Caption: TIMP1 proteins were most regulated proteins by the maximum number of bio-actives i.e. 11 (**Table 3**)  Targets and their count to regulatorsPRDX4PRKCASIRT1SMN2TIMP1TNFRSF1ATOP2ATP53I3TP63TP73VDR

Genes (11): PRDX4, PRKCA, SIRT1, SMN2, TIMP1, TNFRSF1A, TOP2A, TP53I3, TP63, TP73, VDR
Column: main.nxml--Proteins_3
Caption: TIMP1 proteins were most regulated proteins by the maximum number of bio-actives i.e. 11 (**Table 3**)  Targets and their count to regulatorsPRDX4PRKCASIRT1SMN2TIMP1TNFRSF1ATOP2ATP53I3TP63TP73VDR

Paper: PMC7756171
